Paper: PMC5500526
Gene lists read by software from the paper's tables and supplementary files (Rummagene). Names were converted to human gene symbols, whatever the organism studied; row order is not kept.

Column: 41598_2017_Article_5107.nxml--Symbol
Caption: E. coli infection modulated the mRNA abundance of 35**1**  Genes induced by E. coli and S. aureus infectionNameIL1RNTNFCCL8CXCL10IL18JUNBEGR1CD200CFBHPALDH1A3MX2AGMOTRPC4SLC46A2GJA1
Genes (16): MX2 IL18 HP CD200 CXCL10 GJA1 TRPC4 SLC46A2 CFB CCL8 JUNB EGR1 ALDH1A3 AGMO IL1RN TNF
